Paper: PMC12841434
Source: Rummagene, which extracts columns of genes from supplementary tables. Genes are given as human symbols even where the study used another organism, and not in the table's order.

Column: ijms-27-00937.nxml-Table_4-Variable
Genes (5): IL10, IL2, IL4, IL5, TNF
